Paper: PMC7039995
Source: Rummagene, which extracts columns of genes from supplementary tables. Genes are given as human symbols even where the study used another organism, and not in the table's order.

Column: 41598_2020_Article_58897.nxml--Gene
Caption: using polymorphism information content (PIC), power of discrimination (PD), and Hardy-Weinberg equilibrium (HWE) (Table **8**)  Calculated parameters of genetic diversity at the allele level for HLA system in a sample of Lacandon individualsHLA-AHLA-BHLA-CHLA-DRB1HLA-DRB3/4/5HLA-DQA1HLA-DQB1HLA-DPA1HLA-DPB1
Genes (8): HLA-B, HLA-A, HLA-C, HLA-DQB1, HLA-DPA1, HLA-DQA1, HLA-DRB1, HLA-DPB1
